Paper: PMC4315167
Gene lists read by software from the paper's tables and supplementary files (Rummagene). Names were converted to human gene symbols, whatever the organism studied; row order is not kept.

Column: 1471-2164-16-S1-S8-S2.xlsx-additional_file_2-Additional_file_2_Comparison_of_exome_sequencing_data_of_24_colorectal_adenomas_with_our_sequencing_data
Caption: Previously, exome sequencing of **2**  Additional file 2Comparison of exome sequencing data of 24 colorectal adenomas with our sequencing data. This table lists the genes mutated in colorectal adenoma samples, 1CT7 or A1309 cells that belong to the five known CRC related pathways. Overlapped genes are highlighted in yellow or green  Click here for file
Genes (12): AKT1, APC, BRAF, CTNNB1, HSPB2, KRAS, NRAS, PIK3C2A, PIK3C2G, PIK3R3, SHC1, TCF7L2

Column: 1471-2164-16-S1-S8-S2.xlsx-additional_file_2-Unnamed_1
Genes (10): AKT1, APAF1, CDC25C, CDKN2A, COL6A6, CREBBP, PIK3C2A, PIK3C2G, PIK3R3, TP53

Column: 1471-2164-16-S1-S8-S2.xlsx-additional_file_2-Unnamed_2
Genes (42): APC, ARID1A, ARID1B, CDH10, CDH13, CDH23, CDH9, CREBBP, CTNNB1, FAT1, FAT3, FBXW11, FZD10, GNB3, MYH1, MYH13, NFATC1, PCDH10, PCDH15, PCDH20, PCDH7, PCDHA1, PCDHA11, PCDHA12, PCDHA13, PCDHA3, PCDHA4, PCDHA5, PCDHB1, PCDHB10, PCDHGA2, PCDHGA7, PCDHGA8, PCDHGC4, PYGO2, SMARCA5, SMARCD3, TBL1Y, TCF7L2, TP53, TTBK1, WNT3A

Column: 1471-2164-16-S1-S8-S2.xlsx-additional_file_2-Unnamed_3
Genes (29): ACTL9, ARPC5L, BRAF, CAV1, COL11A1, COL27A1, COL5A1, COL6A3, COL6A6, COL7A1, FLNA, FN1, ITGA6, ITGAD, ITGAX, KRAS, LAMA2, LAMA4, LAMA5, LAMB1, LAMC3, MAP3K4, MAPK13, NRAS, PIK3C2A, PIK3C2G, PIK3R3, SHC1, TLN1

Column: 1471-2164-16-S1-S8-S2.xlsx-additional_file_2-Unnamed_4
Genes (21): ACTL9, ADCY2, ADCY8, AKT1, ARPC5L, BRAF, CASK, COL6A3, COL6A6, GNB3, KRAS, MAP3K4, MYH1, MYH13, MYO3A, NFATC1, NRAS, PIK3C2G, PREX1, SHC1, VWF

Column: 1471-2164-16-S1-S8-S2.xlsx-additional_file_2-Unnamed_5
Genes (32): ACTL9, CDH10, CDH13, CDH23, CDH9, CTNNB1, CTNND2, ERBB2, ERBB4, FAT1, FAT3, FZD10, PCDH10, PCDH15, PCDH20, PCDH7, PCDHA1, PCDHA11, PCDHA12, PCDHA13, PCDHA3, PCDHA4, PCDHA5, PCDHB1, PCDHB10, PCDHGA2, PCDHGA7, PCDHGA8, PCDHGC4, TCF7L2, WNT3A, YES1

Column: 1471-2164-16-S1-S8-S2.xlsx-additional_file_2-Unnamed_6
Genes (6): AKT3, APC, EPHA3, PIK3CB, PIK3R3, PTPRB

Column: 1471-2164-16-S1-S8-S2.xlsx-additional_file_2-Unnamed_9
Genes (9): COL11A1, COL11A2, COL14A1, COL6A5, FLNA, ITGA11, MAP2K3, PIK3CB, PIK3R3

Column: 1471-2164-16-S1-S8-S2.xlsx-additional_file_2-Unnamed_10
Genes (5): AKT3, COL14A1, COL6A5, PIK3CB, TYK2

Column: 1471-2164-16-S1-S8-S4.xlsx-additional_file_4-Additional_file_4_Summary_of_mutations_detected_in_1CT7_and_A1309_cells_on_chromosome_11p15
Caption: Previously, exome sequencing of 2**4**  Additional file 4Summary of mutations detected in 1CT7 and A1309 cells on chromosome 11p15  Click here for file
Genes (12): COPB1, DCHS1, MICAL2, OR51I2, OR52E6, OR52J3, OR52N1, OR52N2, PGGHG, SCGB1C1, TRIM66, USP47

Column: 1471-2164-16-S1-S8-S4.xlsx-additional_file_4-Unnamed_1
Caption: Previously, exome sequencing of 2**4**  Additional file 4Summary of mutations detected in 1CT7 and A1309 cells on chromosome 11p15  Click here for file
Genes (15): AP2A2, CYP2R1, DNHD1, HPS5, KCNC1, LYVE1, MICAL2, MUC5B, OR51M1, OR52E6, OR52J3, OR52W1, OR56B1, SERGEF, TRIM66

Column: 1471-2164-16-S1-S8-S1.xlsx-Additional_file1-Additional_file_1_List_of_genes_specifically_mutated_in_1CT7_or_A1309_cells_with_at_least_three_or_six_deleterious_variant_reads
Caption: Exome capture was performed on the three isogenic **1**  Additional file 1List of genes specifically mutated in 1CT7 or A1309 cells with at least three or six “deleterious” variant reads. Functional consequence of the variants were predicted using SIFT, Poly-Phen or the Mutation Taster softwares. Genes with variants that have more than three or six “deleterious” or “damaging” reads in either one of these analyses but are not present in 1CT cells were selected  Click here for file
Genes (230): ACP2, ACSL1, ADD1, ADGRF5, AGER, AIPL1, AKT3, ALCAM, ALS2, ANO3, ANXA11, AP4B1, APC, APOL4, ARHGEF39, ARMC10, ARMC3, ASNS, ATP8B3, BAHD1, BCL9L, BRDT, C2CD5, CA6, CACNA2D3, CACNB2, CALM1, CCDC144A, CCDC92, CCP110, CD22, CDH12, CDHR2, CDK11A, CEACAM21, CECR2, CERS2, CHD4, CHIA, CIAO3, CLEC4A, COL11A1, COL11A2, COL14A1, COL6A5, CPA5, CRB1, CRYM, CSNK1D, CYP4B1, DAW1, DISC1, DMD, DNAAF2, DNAAF6, DNAH12, DNMT3L, DOCK2, DOCK6, DOCK8, DYSF, EDN3, EGFR, ELAPOR1, EML3, EPHA3, EPN3, EXOG, FAM135A, FAM186A, FAM204A, FLNA, FLT3, FMO3, FRMD7, GAD1, GALNT8, GBE1, GBP6, GCC2, GCFC2, GFRA2, GK, GOLGA4, GPRC6A, GRHL2, GRIA3, GRIK5, HAP1, HLA-DRB1, HPS4, HSPA1L, IBTK, IL38, INMT, INPP5D, ITGA11, JMJD1C, KHNYN, KIF13B, KIF3A, KIR2DL4, KRT13, KRT72, KRTAP5-4, KRTAP5-5, LILRA6, LILRB2, LOXHD1, LRIG3, LRRC31, LRRC8A, LRRN3, LTK, LYSMD4, MAGED1, MAP2K3, MAP3K19, MAPT, MBD6, MDM2, MECP2, MED12, MEGF6, MICAL2, MTHFR, MTUS1, MYO10, MYOM3, N4BP2, NAA16, NACA, NCAM1, NDRG4, NFU1, NLRP12, NLRP3, NOC3L, NOL8, NOMO1, NPAS2, NR1H3, NUMBL, OBSCN, OSBPL9, P3H4, PAH, PCNX4, PCSK7, PDE8B, PGGHG, PHYH, PIANP, PIGC, PIK3CB, PIK3R3, PPIL3, PPP2R3A, PRAMEF2, PRG2, PRRT4, PTPRA, PTPRB, PTPRT, QRICH2, QSER1, QTMAN, RANBP3, RBMS1, RBMXL3, RNASEL, RNF38, RNF43, ROM1, SCN3A, SEC14L4, SEMA5A, SERPINA9, SERPINI2, SETX, SLC23A2, SLC24A1, SLC25A27, SLC27A1, SLC43A1, SLC45A2, SLCO1C1, SLFNL1, SMC6, SNRNP25, SPIRE1, SPTBN4, SREBF1, SRP9, SRSF4, SUPT5H, TCN2, THADA, THSD7B, TIGIT, TIMELESS, TLR3, TMBIM1, TMC6, TMEM245, TNRC6A, TOP3A, TRIM66, TRPM8, TRPT1, TTC24, TYK2, UBAP2, UNKL, URGCP, USP47, USP8, UTP14A, VCAN, VSIG4, VWDE, ZFAND2B, ZNF222, ZNF28, ZNF281, ZNF585A, ZNF606, ZNF780A, ZNF875, ZSCAN2

Column: 1471-2164-16-S1-S8-S1.xlsx-Additional_file1-Unnamed_1
Genes (273): AASS, ABCA8, ABCC3, ACAA1, ACAN, ACBD4, ACBD5, ACIN1, ACSL5, ADAMTS6, ADH7, AHNAK2, AIFM1, AKAP12, AKR1C2, AKR7A2, ANKDD1A, AP2A2, AP3D1, APAF1, APBB1, ARAP1, AREL1, ARHGEF7, ARNT, ARSD, ASPM, ATG2A, ATN1, ATP7B, B3GAT3, BBS1, BCO2, BCR, C1QA, CAB39, CACNA1G, CACNB2, CAMKV, CAPN2, CAPZA2, CCDC167, CD209, CDC25B, CDH23, CECR2, CEP120, CEP128, CFAP65, CHD5, CHIA, CHST10, CIZ1, CLCN7, CNN2, COASY, COL4A6, CREB3L4, CRIP1, CSMD1, CYB5R2, CYP2R1, DAAM2, DAB2IP, DAGLB, DDX4, DDX42, DGKA, DIO2, DMBT1, DNAAF1, DNAAF2, DNAJB11, DNMT1, DOT1L, DRC8, DSC2, DSCAML1, DYSF, EFTUD2, EHBP1, EIF2AK4, EIF2B4, EOGT, EP400, EPB41L5, ERFE, ESRRA, EXTL2, FAM186A, FBXL18, FERMT2, FGF7, FGR, FHAD1, FRG1, FRG2B, FUT3, FUT6, GAL3ST4, GALNT14, GFM2, GHRL, GJB3, GLIPR1, GLOD4, GPER1, GRAMD1C, GRTP1, GSTM1, HCRTR1, HDX, HHAT, HK1, HLX, HMGXB4, HPS4, HPS5, HPSE2, HS1BP3, HYLS1, IGSF1, IL38, INPP4B, IQCH, IVD, KIF21B, KIF24, KIR2DL4, KLK10, KRTAP5-5, LAMA3, LAMC3, LDAF1, LDB3, LGALS8, LIG1, LILRA6, LILRB3, LRP6, LRRK1, LTF, LYVE1, MAEL, MAN2B2, MAPKBP1, MBD1, MCF2, MCTP1, MED16, MICAL2, MROH7, MTHFD2, MTREX, MTRF1L, MTRR, MXD3, MYB, MYBPC3, MYH11, MYO1C, MYO5B, NCF2, NDUFS1, NEK10, NELFA, NELFE, NETO2, NHSL2, NOS1, NOVA1, NPNT, NSFL1C, NTRK3, NUP214, NUTM1, PATJ, PBRM1, PCBP4, PCDHB12, PDE7A, PFAS, PGS1, PKP2, PLEKHA8, PLEKHG2, PLPP2, PLXNB1, POLR1B, PRB4, PRCP, PRDM16, PRSS1, PRUNE2, PSMB5, PTPRN2, PUDP, RAB15, RABGGTB, RAD50, RBL2, RELL2, RGL4, RNF213, RYR1, SDSL, SELENOP, SERGEF, SERPINA3, SH3BP4, SLC2A8, SLC43A2, SLC45A1, SLC4A11, SLC4A4, SLC60A1, SORBS2, SORBS3, SORL1, SPATA7, SRPK3, SRRT, SSX5, STARD13, STK31, STK36, STOX1, STRADA, SUCLG2, SUMF1, SYNE1, SYNE3, TACC2, TAF1C, TEX38, TMEM176B, TMEM25, TNPO3, TP53INP2, TPD52L3, TPTE, TRIM38, TRO, TTC24, TTC39A, UBAP2L, UCP2, UGT2A1, UNC13A, UNC80, UQCRC2, USP37, USP40, UTP18, UVSSA, VPS53, WAPL, WDFY4, XPO1, ZBTB16, ZBTB7B, ZCCHC14, ZFP37, ZFP69B, ZMYND8, ZNF2, ZNF335, ZNF418, ZNF438, ZNF623, ZNF721, ZNF780A, ZNF793

Column: 1471-2164-16-S1-S8-S1.xlsx-Additional_file1-Unnamed_2
Genes (63): ACP2, ACSL1, ADD1, ADGRF3, ANXA11, AP4B1, ASNS, BRDT, C2CD5, CACNA2D3, CACNB2, CCDC144A, CERS2, CHIA, COL11A2, COL14A1, CPA5, CRB1, DISC1, DMD, DOCK8, DYSF, GPRC6A, GRHL2, INPP5D, KIF3A, KIR2DL4, MAGED1, MAPT, MUC5B, NDRG4, NLRP12, NLRP3, NOL8, NR1H3, OBSCN, OSBPL9, PDE8B, PIANP, PIK3R3, PPIL3, PTPRT, QTMAN, RNF38, SERPINA9, SERPINI2, SLC24A1, SLC25A27, SLC43A1, SLC45A2, SLFNL1, SPIRE1, SREBF1, THADA, TMBIM1, TRPT1, UBAP2, UNKL, URGCP, UTP14A, ZFAND2B, ZNF585A, ZSCAN2

Column: 1471-2164-16-S1-S8-S1.xlsx-Additional_file1-Unnamed_3
Genes (93): ACAA1, ACBD5, ACSL5, AKAP12, AP2A2, AP3D1, APAF1, APBB1, ARHGEF7, ATP7B, BCO2, BCR, CACNA1G, CACNB2, CAMKV, CDH23, CHD5, CHIA, CIZ1, CNN2, COL4A6, CREB3L4, CSMD1, CYB5R2, DDX60L, DGKA, DGLUCY, DMBT1, DNHD1, DRC8, DYSF, EP400, FAM186A, FBXL18, FERMT2, FGR, FHAD1, FUT6, GHRL, GSTM1, HHAT, HK1, IGSF1, INPP4B, ITPR1, KIR2DL4, LDB3, LGALS8, LILRB3, MBD1, MCF2, MCTP1, MED16, MROH7, MTRR, MUC16, MUC5B, MYB, NDUFS1, NELFA, NELFE, NOVA1, NPNT, NUP214, PBRM1, PCBP4, PLEKHA8, PLPP2, PRB4, PRCP, PRDM16, PTPRN2, SEMA4D, SERGEF, SLC2A8, SORBS2, SPATA7, SRPK3, SRRT, STK36, SUMF1, SYNE1, TACC2, TAF1C, TMEM176B, TMEM25, TNPO3, TTC39A, UBAP2L, UGT2A1, UNC13A, USP40, ZMYND8
